Paper: PMC12796346
Source: Rummagene, which extracts columns of genes from supplementary tables. Genes are given as human symbols even where the study used another organism, and not in the table's order.

Column: 41467_2025_67091_MOESM3_ESM.xlsx-Sheet1-Unnamed_1
Genes (85): ESR1, OLIG2, GATA6, SOX6, HOXB1, NANOG, HOXB8, DACH1, HOXA3, PCNA, FOXP3, HOXC4, CRIPTO, WT1, DLX1, RUNX1, SP1, RB1, HOXB3, MYC, HOXB5, FOXP1, DLX2, HOXC9, VDR, EZH2, EGR3, HOXA7, NOTCH2, HOXA11, PITX3, PAX9, NKX2-2, JUN, HOXA2, ZFPM2, HTR7, STAT3, POU4F2, PITX2, HOXD10, HAND1, DNMT3B, TLX3, FOXA1, PAX1, SOX9, POU4F1, SIX2, LIN28B, NFATC1, HOXC5, KLF4, NEUROD1, POU5F1, STAT1, SOX2, PAX6, GLI2, HOXA9, HPRT1, IRX4, GATA1, PAX5, TERT, KLF2, CDX2, SMAD2, LMX1B, HOXA10, FOXA2, TBX5, HOXC12, HOXB13, HOXD4, WRN, ISL1, PPARG, FOXP2, ZIC1, HOXD1, HOXC10, NR2F2, MSX2, HOXC6

Column: 41467_2025_67091_MOESM5_ESM.xlsx-Figure_S2-Unnamed_7
Genes (12): LIN28B, ESR1, DNMT3B, ISL1, SOX2, HOXC6, HOXA3, EGR3, KLF2, RB1, NFATC1, HOXC12

Column: 41467_2025_67091_MOESM5_ESM.xlsx-Figure_S2-Unnamed_16; 41467_2025_67091_MOESM5_ESM.xlsx-Figure_S2-Unnamed_31
Genes (14): ISL1, RB1, DNMT3B, HOXC6, KLF2, NFATC1, HOXC12, WT1, EGR3, HAND1, ESR1, HOXA3, LIN28B, SOX2
